Paper: PMC10956120
Gene lists read by software from the paper's tables and supplementary files (Rummagene). Names were converted to human gene symbols, whatever the organism studied; row order is not kept.

Column: ao3c07206.nxml-Table_1-genes_identified_in_this_study
Genes (19): ABCF3, ADPGK, AOAH, ARL6IP1, ARMC8, BAZ1B, BET1, BICD1, FMNL2, GTF2H4, MED30, MNDA, MSN, MX2, MXRA5, NADK, NCAPD2, NCBP1, SACK1F

Column: ao3c07206_si_001.pdf-17-Genes_identified_in_this_study
Genes (38): ADAM17, AMPD3, ARPC1B, B2M, BAX, BID, GINS4, GLA, HTATIP2, IRF3, ITGAV, KIF23, LRRC59, LY6E, MCM7, MKI67, MMP1, MMP14, MORC2, MRTO4, MTDH, MTHFD1L, MYBBP1A, MYH9, MYO1B, MYO1E, MYO1F, MYO5A, MYO9B, NAP1L1, NAT10, NAV1, NCAPG, NCAPH, NCBP2, NCF1, NCF2, NCLN
